Gene lists read by software from the paper's tables and supplementary files (Rummagene). Names were converted to human gene symbols, whatever the organism studied; row order is not kept.

Genes (11): ABO F11 FGG GP6 KNG1 PROCR SLC44A2 STXBP5 THBD TSPAN15 VKORC1
Column: oncotarget-08-92411.nxml--Gene
Caption: Among the twenty-six alleles in seventeen genes sequenced, nine SNPs (rs8176750, rs1469**2**)  Genotype and allele frequencies of 15 SNPs in PNH patients and their associations with thrombosisABOSTXBP5vWFGP6THBDF11FGGSLC44A2KNG1TSPAN15PROCRVKORC1

Paper: PMC5696192
